Paper: PMC11470963
Gene lists read by software from the paper's tables and supplementary files (Rummagene). Names were converted to human gene symbols, whatever the organism studied; row order is not kept.

Column: 41598_2024_74272_MOESM1_ESM.xlsx-somatic_snv_indel-Unnamed_7
Genes (20): MRE11, MET, BLM, APC, KIT, TP53, KRAS, ERBB3, VHL, PIK3CA, RB1, NRAS, ATM, BRCA2, EGFR, AXIN1, FANCG, NF1, TERT, PTEN
